Paper: PMC10926887
Source: Rummagene, which extracts columns of genes from supplementary tables. Genes are given as human symbols even where the study used another organism, and not in the table's order.

Column: fendo-15-1185062.nxml-Table_2-Genes
Genes (10): ADAM23, ALDH1A2, BCKDHB, CKM, CYYR1, KDR, MS4A1, OXCT1, RRAGB, TMEM120A

Column: fendo-15-1185062.nxml-Table_6-Genes
Genes (6): ACADSB, BCL7B, CACNA2D2, EGLN3, GABARAP, OXCT1
